Paper: PMC9504204
Source: Rummagene, which extracts columns of genes from supplementary tables. Genes are given as human symbols even where the study used another organism, and not in the table's order.

Column: life-12-01292.nxml--Study_Design
Caption: Evidence regarding pancreatic damage in COVID-19 patients are showed in **Table 1**  Evidence regarding pancreatic damage in COVID-19 patientsRSCHSCCSCSCRMSCSSSR
Genes (5): CCS CMAS CS LYST MTR
